Paper: PMC9633518
Source: Rummagene, which extracts columns of genes from supplementary tables. Genes are given as human symbols even where the study used another organism, and not in the table's order.

Column: 520_2022_Article_7348.nxml--Participant_ID
Caption: Fourteen carers were included in this study. Diagram **1**  Participant demographicsC1C2C3C4C5C6C7C8C9C10C11C12C13C14
Genes (9): C12orf57, C2, C3, C4A, C5, C6, C7, C9, SUPT20H
